Paper: PMC10965398
Gene lists read by software from the paper's tables and supplementary files (Rummagene). Names were converted to human gene symbols, whatever the organism studied; row order is not kept.

Column: BSR-2023-1725_supp.pdf-0-gene
Genes (14): AQP5 AQP9 AQP10 AQP12A AQP2 AQP1 AQP11 AQP4 AQP6 AQP12B AQP3 AQP8 MIP AQP7
